Paper: PMC3560267
Source: Rummagene, which extracts columns of genes from supplementary tables. Genes are given as human symbols even where the study used another organism, and not in the table's order.

Column: 1756-0381-6-1.nxml--Gene
Caption: JIA with conflicting results. To elucidate the genetic architecture impacting the efficacy of MTX, 3**4**  List of 34 SNPs from 18 candidate genes in the folate pathwayGGHITPAMTHFD1MTHFD2MTHFRMTRMTRRSHMT-1SLC25A32SLCO1B1SLC19A1TYMS
Genes (5): ABCG2, ATIC, BHMT, DHFR, GART

Column: 1756-0381-6-1.nxml--Gene_1
Genes (11): GGH, ITPA, MTHFD1, MTHFD2, MTHFR, MTR, MTRR, SLC19A1, SLC25A32, SLCO1B1, TYMS
